Paper: PMC5298938
Gene lists read by software from the paper's tables and supplementary files (Rummagene). Names were converted to human gene symbols, whatever the organism studied; row order is not kept.

Column: hgv20171.nxml--Gene_symbol
Caption: deletion length was 1.9 Mb, and 13 RefSeq genes were included in the deletion (**Table 1**)  List of genes included in the deletion regionGRM8MIR592LOC101928333ZNF800LOC100506682GCC1ARF5FSCN3PAX4SND1SND1-IT1LRRC4MIR593
Genes (8): ARF5, ZNF800, GRM8, LRRC4, PAX4, GCC1, FSCN3, SND1
